Paper: PMC7384485
Gene lists read by software from the paper's tables and supplementary files (Rummagene). Names were converted to human gene symbols, whatever the organism studied; row order is not kept.

Column: v1.xml-Table_1-Genes
Genes (7): CPA6, CRISPLD1, CYYR1, EFEMP1, FSD1, SCARA3, SERPINE2
